Paper: PMC8116999
Gene lists read by software from the paper's tables and supplementary files (Rummagene). Names were converted to human gene symbols, whatever the organism studied; row order is not kept.

Column: main.nxml--Gene
Caption: RT-PCR was performed by calculating 2–ΔΔCt values. The list of primers is given in **Table 1**  List of primersCCR2CD11b (ITGAM)CCR1CCR5CXCR5/BLR1STAT1STAT2STAT6GAPDH
Genes (7): CCR1 CCR2 CCR5 GAPDH STAT1 STAT2 STAT6
